Paper: PMC5295447
Source: Rummagene, which extracts columns of genes from supplementary tables. Genes are given as human symbols even where the study used another organism, and not in the table's order.

Column: oncotarget-07-58500.nxml--Sample_No
Caption: In total, 449 mistakes were reported, including **2**  The results of false-positivesFGFR2FLT3SMARCB1NM_003073.3STK11NM_000455.4ATMFGFR3NM_000142.4NM_001163213.1IDH1NM_005896.2RB1SMAD4TP53NM_000546NM_000546.5EGFRNM_005228.3NM_004985.3NM_005228ERBB2NM_004448.3NPM1KRASNM_033360.3BRAFGNASALKNM_004304.4NOTCH1NRASNM_002524.4NM_002524GNAQKITNM_001093772PTPN11
Genes (16): EGFR ERBB2 FGFR3 FLT3 GNAS IDH1 IDH2 JAK2 KIT KRAS NOTCH1 NRAS PDGFRA PIK3CA PTPN11 TP53

Column: oncotarget-07-58500.nxml--Gene
Genes (22): ALK ATM BRAF EGFR ERBB2 FGFR2 FGFR3 FLT3 GNAQ GNAS IDH1 KIT KRAS NOTCH1 NPM1 NRAS PTPN11 RB1 SMAD4 SMARCB1 STK11 TP53
